Paper: PMC12776423
Source: Rummagene, which extracts columns of genes from supplementary tables. Genes are given as human symbols even where the study used another organism, and not in the table's order.

Column: NIHPP2026.01.01.697161V1-supplement-1.pdf-1-DRP1
Genes (11): ABCD3, PEX14, FBL, TOMM20, GOLGA2, EEA1, RPA2, LAMP2, RPS6, PCNA, HSPD1
